Paper: PMC4106011
Gene lists read by software from the paper's tables and supplementary files (Rummagene). Names were converted to human gene symbols, whatever the organism studied; row order is not kept.

Column: fphys-05-00266.nxml--Protein
Caption: to improve adaptation to pollutants in their habitats (Kurelec and Pivčević, 1989, 1991; Kurelec, 199**2**)  ABC transporters involved the efflux of toxic compounds, fish species where they were identified and tissue distribution pattern in mammals and fishABCB1ABCB11ABCC1ABCC2ABCC3ABCC4ABCC5ABCG2
Genes (8): ABCC5, ABCB11, ABCC1, ABCC3, ABCC4, ABCG2, ABCC2, ABCB1
